Paper: PMC3709138
Gene lists read by software from the paper's tables and supplementary files (Rummagene). Names were converted to human gene symbols, whatever the organism studied; row order is not kept.

Column: acel0012-0435.nxml--Biological_function
Caption: observed G2-M gene regulations (228 in total; 114 with available genetic and/or biochemical data; **Table 1**)  Biological function of G2/M p53p66 dependent genesMitosis entryCCNA2CCNB2CDC25AMitosis progressionAURKBPLK1PLK4NEK2Execution of mitotic processesCentrosome separationTPX2Microtubule dynamicsSTMN1/StathminKinetocore and spindle formationCENPHCENPENuclear envelope breakdown (NBD)RANCromosome condensationSMC4Loss of sister-chromatid chohesionESPL1Golgi fragmentationRINT1CytokinesisCIT/citronOther execution of mitotic processesPCM1Exection of the mitotic spindle checkpointBUB1BBUB3MAD1L1G2 arrestGADD45A
Genes (19): AURKB BUB1B BUB3 CCNA2 CCNB2 CDC25A CENPE CENPH ESPL1 GADD45A MAD1L1 NEK2 PCM1 PLK1 PLK4 RAN RINT1 SMC4 TPX2

Column: acel0012-0435-SD12.xls-DATASET1a_PS-Unnamed_2
Caption: same p53-/p66-dependent regulations found in MEFs after H2O2 (∼30% vs. <∼10% in the others; **Fig. S2**)
Genes (1088): AAK1 ABCB7 ABCC5 ABHD5 ABL1 ACACA ACAT1 ACOT2 ACTR8 ACVR1 ACVR1B ADAMTS1 ADAR ADIPOQ ADRB2 ADSS1 AEBP2 AEN AFTPH AGER AGGF1 AHCTF1 AHNAK AHNAK2 AK1 AKAP8 AKT3 ALS2 AMHR2 AMN1 AMOTL2 AMPD1 AMY2A ANAPC10 ANAPC16 ANKRA2 ANKRD26 ANKRD37 ANKRD50 ANLN ANXA6 AP2A2 AP3M1 AP5M1 APOBEC1 APOBR APPBP2 ARAP2 ARF6 ARFGAP1 ARFGAP2 ARGLU1 ARHGAP24 ARHGAP31 ARHGAP5 ARHGEF12 ARHGEF17 ARHGEF18 ARHGEF28 ARIH2 ARL13B ARMC8 ARMCX4 ARPC5 ARRDC3 ARRDC4 ASB7 ASGR1 ASPM ASXL1 ASXL2 ATF3 ATG12 ATG14 ATOSA ATP10A ATP2C1 ATP6V1B2 ATP8B1 ATRX AURKB AVIL AZIN1 B4GALT5 BAG4 BAMBI BAZ1A BBC3 BCAR1 BCAR3 BCL2L11 BCL6 BCL7A BCR BDNF BEND3 BET1L BIRC6 BLCAP BLOC1S2 BLTP1 BMF BMPR2 BMS1 BNC2 BRD3 BRWD1 BTBD3 BTG2 BUB1B BUB3 BUD13 CALHM2 CAMKK2 CAND1 CAPN15 CAPRIN1 CARHSP1 CATSPERD CBLB CC2D1A CCDC61 CCDC66 CCDC71 CCDC85B CCDC86 CCDC88A CCL25 CCN1 CCN2 CCNA2 CCNB1 CCNF CCNG1 CCNG2 CCNL2 CD2AP CDC37L1 CDC42BPG CDC6 CDC7 CDCA7 CDK13 CDK19 CDKN2D CDR2 CDT1 CEBPB CEBPD CEBPG CELSR2 CEMIP2 CENPC CENPE CENPL CEP350 CEP44 CEP68 CEP85 CERT1 CHAMP1 CHCHD10 CHCHD5 CHFR CHIC2 CHMP1B CHMP6 CHST12 CHST15 CHSY3 CIRSR CKAP2L CLASP1 CLK2 CLN8 CMKLR1 COG1 COIL COLEC11 COMMD2 COPS9 COX11 CPAP CPEB2 CPTP CRBN CREB1 CREBBP CREBZF CSNK1E CSNK2A2 CSTF3 CTDSPL CTIF CTNND1 CTSF CTTNBP2NL CWC22 CXCL2 CXCL6 CXXC4 CYP27B1 CYRIB DAPK1 DBR1 DCAF12 DCAF17 DCAF4 DCTN4 DDIT3 DDIT4 DDN DDX11 DDX18 DDX20 DDX3X DENND2C DENND6A DEPDC1B DFFB DHCR24 DHCR7 DHX33 DHX40 DISP1 DIXDC1 DLG3 DMAC2L DMAP1 DNA2 DNAJB6 DNAJB9 DNAJC24 DOK1 DPF2 DSE DSEL DTWD2 DUSP6 DUSP7 DYRK1A DYRK2 DZIP1L E2F5 E2F7 E2F8 EAF2 EBF3 EBNA1BP2 EDA2R EDC4 EEF1E1 EFHD1 EFNB1 EGFR EGR2 EHBP1L1 EHMT1 EI24 EIF2AK4 EIF4E ELL ELL2 ELMO2 ELOVL6 EME1 ENAH ENDOU ENTPD7 ENY2 EP400 EPC1 ERBB2 ERCC5 ERCC6L ERMAP ERRFI1 ESD ESPL1 ESS2 ETAA1 ETS2 ETV5 EVA1A EXO1 EXOC6 EXOC8 EXOSC4 EXOSC6 EXOSC7 FAABTP FAM110B FAM120B FAM131B FAM193A FAM199X FAM76B FANCB FARP2 FARSA FAS FASN FASTKD5 FBXL12 FBXL14 FBXL15 FBXL20 FBXO34 FBXO42 FBXO5 FBXW7 FEM1B FEM1C FGD3 FGF21 FHDC1 FHOD1 FIGNL1 FILIP1L FLI1 FLNB FLRT2 FLT1 FMN1 FNIP1 FOXC1 FOXC2 FOXO3 FOXS1 FPGS FPR2 FRAT2 FRK FRMD4A FRYL FUBP1 FYCO1 FZD2 FZD3 FZD5 FZR1 G3BP1 G3BP2 GABARAPL1 GADD45A GALE GALNT7 GARRE1 GAS2L1 GAS2L3 GBA2 GCC2 GCLC GCNT2 GDF15 GDF9 GGPS1 GIGYF2 GJC1 GK5 GLA GLCE GLI3 GLS GMPPB GNE GOPC GPHN GPR19 GPT2 GRPEL2 GRWD1 GSTO2 GXYLT1 GZMM H2AJ H2AX H2BC13 H3-5 H3C14 H4C16 HAS2 HASPIN HAUS2 HAUS5 HBP1 HBS1L HCFC1 HECA HELB HELZ HERC1 HEXIM1 HIPK2 HIPK3 HJURP HMGA2 HMGCR HMGCS1 HMOX1 HNRNPA2B1 HNRNPAB HOXC6 HPX HS3ST3B1 HSPA12B HSPA14 HSPA1A HSPA2 HSPA8 HSPB8 HTATIP2 HYAL1 HYKK HYLS1 ID1 ID3 IER3 IER5 IFRD1 IFT54 IFT70A IGF1R IGF2BP1 IGF2BP2 IL17RA IL33R IL6R ILF3 INAFM1 INCENP INHA INTS12 INTS6 INTS7 IP6K2 IPMK IRS1 ISG20 ISG20L2 ISY1 ITGA5 ITGB1 ITPKC JCAD JMJD4 JMY JRK KANK2 KANSL1 KBTBD11 KBTBD4 KCNK6 KDM1B KDM5A KHNYN KIAA1958 KIF16B KIF18A KIF20A KIF20B KIF22 KIF2C KIFC1 KIFC3 KLC4 KLF11 KLF2 KLF4 KLF9 KLHDC1 KLHL12 KLHL24 KLHL25 KMT5B KPNA3 KRAS KRI1 KTI12 LATS2 LBR LDLRAP1 LENG8 LETM2 LGALS3 LHFPL2 LIG4 LIMA1 LIMD1 LIPT1 LMAN1L LMNB2 LMO7 LMOD1 LPAR6 LPCAT1 LPIN1 LPP LPXN LRCH3 LRIG2 LRIG3 LRR1 LRRC28 LRRC4C LRRC51 LRRC8A LRRN4CL LSM6 LTB LTBP3 LUZP1 LYRM1 LYRM2 MAFK MAGEE1 MAGI3 MAPRE2 MAST4 MAT2A MATR3 MBD1 MBTD1 MBTPS2 MCPH1 MEAK7 MED12 MED14 MEGF8 MELK METRNL METTL27 MFSD11 MFSD2A MICAL1 MIS12 MKI67 MKRN1 MLX MNS1 MNT MOGS MON2 MORC3 MPHOSPH6 MPHOSPH8 MRM2 MRPL15 MRPL16 MRPL17 MRPL41 MRPL46 MSMO1 MSTO1 MT1E MT1F MTERF2 MTF1 MTFMT MTMR10 MTTP MTX3 MUC2 MUL1 MUS81 MXI1 MYBL1 N4BP1 N4BP2L1 NAA25 NAPA NAT1 NAV3 NDE1 NDST2 NDUFS1 NDUFS4 NECTIN2 NEK3 NELFA NFATC1 NFATC2IP NFE2L2 NFKBIA NFKBIL1 NFKBIZ NHLRC3 NHSL1 NIF3L1 NIN NINL NISCH NKRF NLK NMNAT1 NOCT NOL12 NOP56 NOSIP NOTCH3 NPAS4 NPHP3 NR1D1 NR1D2 NR2C1 NR2C2AP NR2F2 NR3C1 NSD3 NSUN4 NTMT1 NUAK1 NUDT16L1 NUDT2 NUDT22 NUF2 NUP153 NUP155 NUP160 NUPR1 NXPE3 NXT1 OBSL1 OGA ORC4 ORC5 OSBPL11 OSGIN1 OSR1 OSTC OVCA2 OVGP1 PABPC1 PABPC4L PABPN1 PACC1 PACRGL PALM2AKAP2 PANK1 PARP1 PARVB PATZ1 PAXIP1 PBLD PCK2 PDCD11 PDCD2L PDK4 PDRG1 PDS5B PDSS2 PEAK1 PEX1 PEX12 PEX26 PFDN6 PFKFB3 PHAX PHC2 PHC3 PHLDA1 PHLDB2 PHLPP1 PHLPP2 PIGL PIK3CA PIK3R1 PIM1 PIMREG PIP5K1A PITPNC1 PKD1 PKP2 PLCB3 PLEKHA8 PLEKHF1 PLEKHG2 PLK1 PLPBP PLSCR1 PLSCR2 PMS2 PNMA1 PNRC1 POC5 POLE2 POLH POLK POMC POMK PON2 PPAN-P2RY11 PPAT PPCS PPIF PPIH PPIL6 PPM1A PPP1R10 PPP1R11 PPP1R13L PPP1R15A PPP1R7 PPP2R2A PPP6C PRDX4 PREB PRR5L PSRC1 PTCH1 PTCRA PTGER4 PTGS2 PTPDC1 PTPN14 PTPRD PTPRE PURA PUS1 PUS7L PWWP2A RAB27A RAB40C RABEP2 RAD54L RALYL RAPH1 RASSF1 RASSF3 RASSF8 RBM12 RBM14 RBM18 RBM26 RBM27 RBM38 RBM39 RBM4 RBMS1 RBMX RCAN1 RCCD1 RELB RETREG3 REV1 RFESD RFFL RFTN1 RFXAP RGS1 RGS16 RHBDD3 RHBDF2 RHEBL1 RHOB RIBC1 RIN3 RINT1 RIPK1 RMND5A RND2 RNF145 RNF26 RNF34 RNF4 RNF8 RNMT RORA RPIA RPL3 RPL30 RPL7L1 RPRD1A RPRM RPS3 RPS6KB1 RPS9 RPUSD2 RRAGD RRBP1 RRP1B RRP8 RUFY1 RUNDC1 SACK1D SACK1H SACS SALL2 SAMD4A SARAF SCAF11 SCAF8 SCO1 SDCBP SDCCAG8 SECISBP2 SECISBP2L SEH1L SEMA4A SENP7 SERF2 SESN2 SESTD1 SETD5 SETDB2 SGO1 SGO2 SH3BP5L SH3YL1 SHPRH SIGMAR1 SIK3 SIKE1 SIPA1 SIPA1L1 SIVA1 SIX1 SKP2 SLBP SLC11A2 SLC16A10 SLC16A6 SLC19A2 SLC1A4 SLC23A3 SLC25A13 SLC25A32 SLC25A53 SLC2A1 SLC30A1 SLC35A1 SLC35A3 SLC35D1 SLC35F5 SLC3A2 SLC45A3 SLC49A4 SLC4A7 SLC5A2 SLC66A3 SLC7A1 SLC7A11 SLC7A7 SLCO3A1 SLU7 SMAD6 SMARCAL1 SMARCD2 SMTN SNAP23 SNN SNX16 SNX33 SOCS2 SOCS5 SOD1 SON SORBS1 SPAG5 SPART SPATA1 SPATA13 SPATA2 SPDL1 SPEF1 SPESP1 SPRED3 SPRY1 SPRY2 SPSB4 SQSTM1 SREBF1 SREK1 SRF SRGAP2 SRSF3 SRXN1 SS18 SSBP2 SSC4D SSH1 ST3GAL4 STAB1 STAM STAT3 STAT5B STK17B STK3 STK4 STON1 STOX2 STRN SUFU SUMO3 SURF6 SUSD6 SUV39H2 SWAP70 SYCE1 SYDE2 SYNCRIP SYNJ2 SYNPO2 SYT17 SZT2 TACC3 TADA1 TADA2B TADA3 TAF10 TAF1C TAF8 TAF9B TAP1 TBC1D10A TBC1D15 TBC1D2 TBCC TBCEL TBPL1 TBX15 TBX18 TCEANC TCERG1 TCF20 TCP11L2 TCTA TECTA TEF TERF1 TGIF1 TGS1 THAP6 THAP7 TIAL1 TINF2 TM2D3 TMEM116 TMEM121 TMEM140 TMEM201 TMEM203 TMEM236 TMEM38A TMEM43 TMEM86A TMPO TMPRSS2 TNC TNFAIP6 TNFAIP8 TNFSF11 TNNC1 TNNI1 TNRC6C TOB2 TOE1 TOMM70 TOPORS TP53INP1 TRAF2 TRAF5 TRAM2 TRIB3 TRIM11 TRIM13 TRIM16 TRIM26 TRIM32 TRIM41 TRIM66 TRIM7 TRIP11 TRMT11 TRMT5 TRMT61A TRRAP TRUB1 TSHZ3 TSLIG3A TSPAN14 TTC9 TTLL4 TUBA3E TUBB2A TUBB4B TUBB6 TUBD1 TUBE1 TUBGCP5 TUBGCP6 TWIST1 TXLNG TXNDC9 TXNIP TYW3 UBA6 UBE2B UBL3 UBR2 UBR3 UBTD2 ULK1 UNC5B URB1 URB2 URGCP USP10 USP27X UTP23 UTP6 VAMP2 VEGFA VPS4B VPS54 VRK2 WDFY3 WDR20 WDR70 WFIKKN1 WNT9A XBP1 XPNPEP3 YAP1 YPEL2 YPEL3 YPEL5 ZBED5 ZBTB1 ZBTB10 ZBTB21 ZBTB44 ZC3H4 ZC3H6 ZC3HAV1L ZC4H2 ZCCHC9 ZDHHC24 ZEB1 ZFAND5 ZFHX3 ZFP37 ZFPM2 ZFX ZFYVE16 ZGPAT ZIK1 ZKSCAN8 ZMAT1 ZMYM1 ZMYND19 ZNF143 ZNF148 ZNF207 ZNF229 ZNF267 ZNF281 ZNF322 ZNF324 ZNF334 ZNF335 ZNF365 ZNF394 ZNF397 ZNF451 ZNF462 ZNF467 ZNF469 ZNF503 ZNF513 ZNF518B ZNF568 ZNF569 ZNF592 ZNF618 ZNF672 ZNF688 ZNF697 ZNF799 ZNF808 ZNF846 ZNRD2 ZNRF3 ZPR1 ZRANB1 ZSCAN21 ZSWIM1 ZXDB

Column: acel0012-0435-SD12.xls-DATASET1b_gene-Unnamed_2
Caption: same p53-/p66-dependent regulations found in MEFs after H2O2 (∼30% vs. <∼10% in the others; **Fig. S2**)
Genes (1086): AAK1 ABCB7 ABCC5 ABHD5 ABL1 ACACA ACAT1 ACOT2 ACTR8 ACVR1 ACVR1B ADAMTS1 ADAR ADIPOQ ADRB2 ADSS1 AEBP2 AEN AFTPH AGER AGGF1 AHCTF1 AHNAK AHNAK2 AK1 AKAP8 AKT3 ALS2 AMHR2 AMN1 AMOTL2 AMPD1 AMY2A ANAPC10 ANAPC16 ANKRA2 ANKRD26 ANKRD37 ANKRD50 ANLN ANXA6 AP2A2 AP3M1 AP5M1 APOBEC1 APOBR APPBP2 ARAP2 ARF6 ARFGAP1 ARFGAP2 ARGLU1 ARHGAP24 ARHGAP31 ARHGAP5 ARHGEF12 ARHGEF17 ARHGEF18 ARHGEF28 ARIH2 ARL13B ARMC8 ARMCX4 ARPC5 ARRDC3 ARRDC4 ASB7 ASGR1 ASPM ASXL1 ASXL2 ATF3 ATG12 ATG14 ATOSA ATP10A ATP2C1 ATP6V1B2 ATP8B1 ATRX AURKB AVIL AZIN1 B4GALT5 BAG4 BAMBI BAZ1A BBC3 BCAR1 BCAR3 BCL2L11 BCL6 BCL7A BCR BDNF BEND3 BET1L BIRC6 BLCAP BLOC1S2 BLTP1 BMF BMPR2 BMS1 BNC2 BRD3 BRWD1 BTBD3 BTG2 BUB1B BUB3 BUD13 CALHM2 CAMKK2 CAND1 CAPN15 CAPRIN1 CARHSP1 CATSPERD CBLB CC2D1A CCDC61 CCDC66 CCDC71 CCDC85B CCDC86 CCDC88A CCL25 CCN1 CCN2 CCNA2 CCNB1 CCNF CCNG1 CCNG2 CCNL2 CD2AP CDC37L1 CDC42BPG CDC6 CDC7 CDCA7 CDK13 CDK19 CDKN2D CDR2 CDT1 CEBPB CEBPD CEBPG CELSR2 CEMIP2 CENPC CENPE CENPL CEP350 CEP44 CEP68 CEP85 CERT1 CHAMP1 CHCHD10 CHCHD5 CHFR CHIC2 CHMP1B CHMP6 CHST12 CHST15 CHSY3 CIRSR CKAP2L CLASP1 CLK2 CLN8 CMKLR1 COG1 COIL COLEC11 COMMD2 COPS9 COX11 CPAP CPEB2 CPTP CRBN CREB1 CREBBP CREBZF CSNK1E CSNK2A2 CSTF3 CTDSPL CTIF CTNND1 CTSF CTTNBP2NL CWC22 CXCL2 CXCL6 CXXC4 CYP27B1 CYRIB DAPK1 DBR1 DCAF12 DCAF17 DCAF4 DCTN4 DDIT3 DDIT4 DDN DDX11 DDX18 DDX20 DDX3X DENND2C DENND6A DEPDC1B DFFB DHCR24 DHCR7 DHX33 DHX40 DISP1 DIXDC1 DLG3 DMAC2L DMAP1 DNA2 DNAJB6 DNAJB9 DNAJC24 DOK1 DPF2 DSE DSEL DTWD2 DUSP6 DUSP7 DYRK1A DYRK2 DZIP1L E2F5 E2F7 E2F8 EAF2 EBF3 EBNA1BP2 EDA2R EDC4 EEF1E1 EFHD1 EFNB1 EGFR EGR2 EHBP1L1 EHMT1 EI24 EIF2AK4 EIF4E ELL ELL2 ELMO2 ELOVL6 EME1 ENAH ENDOU ENTPD7 ENY2 EP400 EPC1 ERBB2 ERCC5 ERCC6L ERMAP ERRFI1 ESD ESPL1 ESS2 ETAA1 ETS2 ETV5 EVA1A EXO1 EXOC6 EXOC8 EXOSC4 EXOSC6 EXOSC7 FAABTP FAM110B FAM120B FAM131B FAM193A FAM199X FAM76B FANCB FARP2 FARSA FAS FASN FASTKD5 FBXL12 FBXL14 FBXL15 FBXL20 FBXO34 FBXO42 FBXO5 FBXW7 FEM1B FEM1C FGD3 FGF21 FHDC1 FHOD1 FIGNL1 FILIP1L FLI1 FLNB FLRT2 FLT1 FMN1 FNIP1 FOXC1 FOXC2 FOXO3 FOXS1 FPGS FPR2 FRAT2 FRK FRMD4A FRYL FUBP1 FYCO1 FZD2 FZD3 FZD5 FZR1 G3BP1 G3BP2 GABARAPL1 GADD45A GALE GALNT7 GARRE1 GAS2L1 GAS2L3 GBA2 GCC2 GCLC GCNT2 GDF15 GDF9 GGPS1 GIGYF2 GJC1 GK5 GLA GLCE GLI3 GLS GMPPB GNE GOPC GPHN GPR19 GPT2 GRPEL2 GRWD1 GSTO2 GXYLT1 GZMM H2AJ H2AX H2BC13 H3-5 H3C14 H4C16 HAS2 HASPIN HAUS2 HAUS5 HBP1 HBS1L HCFC1 HECA HELB HELZ HERC1 HEXIM1 HIPK2 HIPK3 HJURP HMGA2 HMGCR HMGCS1 HMOX1 HNRNPA2B1 HNRNPAB HOXC6 HPX HS3ST3B1 HSPA12B HSPA14 HSPA1A HSPA2 HSPA8 HSPB8 HTATIP2 HYAL1 HYKK HYLS1 ID1 ID3 IER3 IER5 IFRD1 IFT54 IFT70A IGF1R IGF2BP1 IGF2BP2 IL17RA IL33R IL6R ILF3 INAFM1 INCENP INHA INTS12 INTS6 INTS7 IP6K2 IPMK IRS1 ISG20 ISG20L2 ISY1 ITGA5 ITGB1 ITPKC JCAD JMJD4 JMY JRK KANK2 KANSL1 KBTBD11 KBTBD4 KCNK6 KDM1B KDM5A KHNYN KIAA1958 KIF16B KIF18A KIF20A KIF20B KIF22 KIF2C KIFC1 KIFC3 KLC4 KLF11 KLF2 KLF4 KLF9 KLHDC1 KLHL12 KLHL24 KLHL25 KMT5B KPNA3 KRAS KRI1 KTI12 LATS2 LBR LDLRAP1 LENG8 LETM2 LGALS3 LHFPL2 LIG4 LIMA1 LIMD1 LIPT1 LMAN1L LMNB2 LMO7 LMOD1 LPAR6 LPCAT1 LPIN1 LPP LPXN LRCH3 LRIG2 LRIG3 LRR1 LRRC28 LRRC4C LRRC51 LRRC8A LRRN4CL LSM6 LTB LTBP3 LUZP1 LYRM1 LYRM2 MAFK MAGEE1 MAGI3 MAPRE2 MAST4 MAT2A MATR3 MBD1 MBTD1 MBTPS2 MCPH1 MEAK7 MED12 MED14 MEGF8 MELK METRNL METTL27 MFSD11 MFSD2A MICAL1 MIS12 MKI67 MKRN1 MLX MNS1 MNT MOGS MON2 MORC3 MPHOSPH6 MPHOSPH8 MRM2 MRPL15 MRPL16 MRPL17 MRPL41 MRPL46 MSMO1 MSTO1 MT1E MT1F MTERF2 MTF1 MTFMT MTMR10 MTTP MTX3 MUC2 MUL1 MUS81 MXI1 MYBL1 N4BP1 N4BP2L1 NAA25 NAPA NAT1 NAV3 NDE1 NDST2 NDUFS1 NDUFS4 NECTIN2 NEK3 NELFA NFATC1 NFATC2IP NFE2L2 NFKBIA NFKBIL1 NFKBIZ NHLRC3 NHSL1 NIF3L1 NIN NINL NISCH NKRF NLK NMNAT1 NOCT NOL12 NOP56 NOSIP NOTCH3 NPAS4 NPHP3 NR1D1 NR1D2 NR2C1 NR2C2AP NR2F2 NR3C1 NSD3 NSUN4 NTMT1 NUAK1 NUDT16L1 NUDT2 NUDT22 NUF2 NUP153 NUP155 NUP160 NUPR1 NXPE3 NXT1 OBSL1 OGA ORC4 ORC5 OSBPL11 OSGIN1 OSR1 OSTC OVCA2 OVGP1 PABPC1 PABPC4L PABPN1 PACC1 PACRGL PALM2AKAP2 PANK1 PARP1 PARVB PATZ1 PAXIP1 PBLD PCK2 PDCD11 PDCD2L PDK4 PDRG1 PDS5B PDSS2 PEAK1 PEX1 PEX12 PEX26 PFDN6 PFKFB3 PHAX PHC2 PHC3 PHLDA1 PHLDB2 PHLPP1 PHLPP2 PIGL PIK3CA PIK3R1 PIM1 PIMREG PIP5K1A PITPNC1 PKD1 PKP2 PLCB3 PLEKHA8 PLEKHF1 PLEKHG2 PLK1 PLPBP PLSCR1 PLSCR2 PMS2 PNMA1 PNRC1 POC5 POLE2 POLH POMC POMK PON2 PPAN-P2RY11 PPAT PPCS PPIF PPIH PPIL6 PPM1A PPP1R10 PPP1R11 PPP1R13L PPP1R15A PPP1R7 PPP2R2A PPP6C PRDX4 PREB PRR5L PSRC1 PTCH1 PTCRA PTGER4 PTGS2 PTPDC1 PTPN14 PTPRD PTPRE PURA PUS1 PUS7L PWWP2A RAB27A RAB40C RABEP2 RAD54L RALYL RAPH1 RASSF1 RASSF3 RASSF8 RBM12 RBM14 RBM18 RBM26 RBM27 RBM38 RBM39 RBM4 RBMS1 RBMX RCAN1 RCCD1 RELB RETREG3 REV1 RFESD RFFL RFTN1 RFXAP RGS1 RGS16 RHBDD3 RHBDF2 RHEBL1 RHOB RIBC1 RIN3 RINT1 RIPK1 RMND5A RND2 RNF145 RNF26 RNF34 RNF4 RNF8 RNMT RORA RPIA RPL3 RPL30 RPL7L1 RPRD1A RPRM RPS3 RPS6KB1 RPS9 RPUSD2 RRAGD RRBP1 RRP1B RRP8 RUFY1 RUNDC1 SACK1D SACK1H SACS SALL2 SAMD4A SARAF SCAF11 SCAF8 SCO1 SDCBP SDCCAG8 SECISBP2 SECISBP2L SEH1L SEMA4A SENP7 SERF2 SESN2 SESTD1 SETD5 SETDB2 SGO1 SGO2 SH3BP5L SH3YL1 SHPRH SIGMAR1 SIK3 SIKE1 SIPA1 SIPA1L1 SIVA1 SIX1 SKP2 SLBP SLC11A2 SLC16A10 SLC16A6 SLC19A2 SLC1A4 SLC23A3 SLC25A13 SLC25A32 SLC25A53 SLC2A1 SLC30A1 SLC35A1 SLC35A3 SLC35D1 SLC35F5 SLC3A2 SLC45A3 SLC49A4 SLC4A7 SLC5A2 SLC66A3 SLC7A1 SLC7A11 SLC7A7 SLCO3A1 SLU7 SMAD6 SMARCAL1 SMARCD2 SMTN SNAP23 SNN SNX16 SNX33 SOCS2 SOCS5 SOD1 SON SORBS1 SPAG5 SPART SPATA1 SPATA13 SPATA2 SPDL1 SPEF1 SPESP1 SPRED3 SPRY1 SPRY2 SPSB4 SQSTM1 SREBF1 SREK1 SRF SRGAP2 SRSF3 SRXN1 SS18 SSBP2 SSC4D SSH1 ST3GAL4 STAB1 STAM STAT3 STAT5B STK17B STK3 STK4 STON1 STOX2 STRN SUFU SUMO3 SURF6 SUSD6 SUV39H2 SWAP70 SYCE1 SYDE2 SYNCRIP SYNJ2 SYNPO2 SYT17 SZT2 TACC3 TADA1 TADA2B TADA3 TAF10 TAF1C TAF8 TAF9B TAP1 TBC1D10A TBC1D15 TBC1D2 TBCC TBCEL TBPL1 TBX15 TBX18 TCEANC TCERG1 TCF20 TCP11L2 TCTA TECTA TEF TERF1 TGIF1 TGS1 THAP6 THAP7 TIAL1 TINF2 TM2D3 TMEM116 TMEM121 TMEM140 TMEM201 TMEM203 TMEM236 TMEM38A TMEM43 TMEM86A TMPO TMPRSS2 TNC TNFAIP6 TNFAIP8 TNFSF11 TNNC1 TNNI1 TNRC6C TOB2 TOE1 TOMM70 TOPORS TP53INP1 TRAF2 TRAF5 TRAM2 TRIB3 TRIM11 TRIM13 TRIM16 TRIM26 TRIM32 TRIM41 TRIM66 TRIM7 TRIP11 TRMT11 TRMT5 TRMT61A TRRAP TRUB1 TSHZ3 TSLIG3A TSPAN14 TTC9 TTLL4 TUBA3E TUBB2A TUBB4B TUBB6 TUBD1 TUBE1 TUBGCP5 TUBGCP6 TWIST1 TXLNG TXNDC9 TXNIP TYW3 UBA6 UBE2B UBL3 UBR2 UBR3 UBTD2 ULK1 UNC5B URB1 URB2 URGCP USP10 USP27X UTP23 UTP6 VAMP2 VEGFA VPS4B VPS54 VRK2 WDFY3 WDR20 WDR70 WFIKKN1 WNT9A XBP1 XPNPEP3 YAP1 YPEL2 YPEL3 YPEL5 ZBED5 ZBTB1 ZBTB10 ZBTB21 ZBTB44 ZC3H4 ZC3H6 ZC3HAV1L ZC4H2 ZCCHC9 ZDHHC24 ZEB1 ZFAND5 ZFHX3 ZFP37 ZFPM2 ZFX ZFYVE16 ZGPAT ZIK1 ZKSCAN8 ZMAT1 ZMYM1 ZMYND19 ZNF143 ZNF148 ZNF207 ZNF229 ZNF267 ZNF281 ZNF322 ZNF324 ZNF334 ZNF335 ZNF365 ZNF394 ZNF397 ZNF451 ZNF467 ZNF469 ZNF503 ZNF513 ZNF518B ZNF568 ZNF569 ZNF592 ZNF618 ZNF672 ZNF688 ZNF697 ZNF799 ZNF808 ZNF846 ZNRD2 ZNRF3 ZPR1 ZRANB1 ZSCAN21 ZSWIM1 ZXDB

Column: acel0012-0435-SD12.xls-DATASET1c_p53p66dep-Unnamed_2
Caption: same p53-/p66-dependent regulations found in MEFs after H2O2 (∼30% vs. <∼10% in the others; **Fig. S2**)
Genes (311): AAK1 ABCB7 ABCC5 ABHD5 ABL1 ACOT2 ACVR1 ADRB2 AEN AHNAK AK1 AKAP8 ANAPC10 ANAPC16 ANLN AP5M1 APPBP2 ARFGAP2 ARHGEF18 ARHGEF28 ARIH2 ARL13B ASB7 ATP6V1B2 AURKB AVIL BET1L BLCAP BLOC1S2 BMPR2 BMS1 BRD3 BTG2 BUB1B BUB3 CAPN15 CARHSP1 CC2D1A CCDC61 CCDC71 CCDC86 CCNA2 CCNB1 CCNF CCNG1 CDC42BPG CDC6 CENPE CENPL CHAMP1 CHMP6 CKAP2L CLASP1 COG1 COIL COMMD2 CPEB2 CPTP CREBBP CSTF3 CTDSPL CTIF CTSF DAPK1 DDX18 DDX20 DFFB DHCR24 DHCR7 DHX33 DISP1 DLG3 DMAP1 DNAJB6 DPF2 DUSP7 DZIP1L EBF3 EDC4 EI24 EIF4E ELL ENDOU EP400 EPC1 ERBB2 ERCC6L ESS2 EXOC6 EXOSC7 FAM110B FARSA FBXL15 FBXO34 FBXO5 G3BP1 GALE GCLC GIGYF2 GJC1 GNE GSTO2 H2AJ H3-5 H4C16 HAUS2 HAUS5 HCFC1 HIPK3 HOXC6 HSPA12B HSPB8 HYAL1 IER5 IFRD1 IFT54 IL6R INCENP INTS12 INTS7 ISY1 ITGA5 ITGB1 JRK KANK2 KANSL1 KBTBD11 KBTBD4 KIF20A KIF20B KIF22 KIF2C KIFC1 KIFC3 LENG8 LHFPL2 LIMA1 LMAN1L LMNB2 LRR1 LRRC28 LRRN4CL LSM6 MAFK MAGI3 MAPRE2 MEAK7 MEGF8 MELK MICAL1 MIS12 MKRN1 MPHOSPH8 MRPL16 MRPL41 MRPL46 MSMO1 MSTO1 MUS81 MYBL1 N4BP1 NDUFS4 NECTIN2 NELFA NFATC2IP NOP56 NOSIP NOTCH3 NPHP3 NR2C2AP NR3C1 NSUN4 NUDT16L1 NUF2 NUP155 NXT1 OBSL1 OSGIN1 PABPN1 PACC1 PARP1 PDCD11 PDCD2L PDRG1 PDSS2 PEX1 PEX26 PFDN6 PKD1 PLCB3 PLK1 PLPBP PLSCR1 PLSCR2 POC5 POMK PPIL6 PPM1A PPP1R13L PPP1R7 PRDX4 PREB PSRC1 PTCH1 PTPDC1 PTPN14 PUS1 RAB40C RABEP2 RASSF8 RBM18 RBM27 RBM38 RCCD1 RFTN1 RHBDF2 RIN3 RINT1 RNF26 RNF34 RNF4 RNMT RPRM RPUSD2 RRAGD RRP1B RUFY1 RUNDC1 SACK1H SALL2 SARAF SCO1 SDCCAG8 SEH1L SEMA4A SETDB2 SGO1 SH3YL1 SIGMAR1 SIVA1 SKP2 SLBP SLC16A10 SLC35D1 SLC35F5 SLC45A3 SLC49A4 SLC66A3 SMAD6 SMARCAL1 SMARCD2 SNX16 SNX33 SOD1 SPAG5 SPRED3 SPRY1 SREBF1 SRSF3 SRXN1 STAT3 STAT5B STK3 STOX2 STRN SUFU SUMO3 SYCE1 TACC3 TADA1 TADA3 TAF9B TBC1D10A TBC1D2 TBX15 TCEANC TCERG1 TGIF1 THAP6 THAP7 TIAL1 TM2D3 TMEM203 TMEM38A TMEM43 TMPO TMPRSS2 TNFAIP6 TRAM2 TRIM11 TRIM26 TRIM32 TRIM7 TRRAP TUBA3E TUBD1 TWIST1 TXNDC9 UBL3 ULK1 UNC5B VRK2 WFIKKN1 XBP1 ZBTB44 ZGPAT ZIK1 ZNF207 ZNF324 ZNF688 ZXDB

Column: acel0012-0435-SD13.xls-DATASET4a-Unnamed_1
Caption: same p53-/p66-dependent regulations found in MEFs after H2O2 (∼30% vs. <∼10% in the others; **Fig. S2**)
Genes (404): ABHD5 ABL1 ACVR1 AGK AGT AIMP1 AK1 AKAP12 AKAP8 ANAPC10 ANAPC4 ANAPC5 ANKRD54 ANLN APBB2 APOE APP AR ARID1A ARNT ASNS ASXL1 ATF2 ATF3 ATR ATRX AURKA AURKB BAK1 BAP1 BAZ1A BAZ1B BCL2 BCL2L1 BCL2L11 BCL6 BECN1 BHLHE40 BID BIRC5 BLCAP BLM BPTF BRCA1 BRD4 BRDT BTC BUB1 BUB1B BUB3 C1QBP C3 CALM1 CAMK1 CAMK2A CAMK2N1 CASP2 CASP3 CBL CBX2 CCN1 CCNA2 CCNB1 CCNB2 CCND2 CCND3 CCNE1 CCNE2 CCNF CCNG1 CCNG2 CD247 CD274 CD28 CD37 CD4 CDC16 CDC20 CDC23 CDC25A CDC25B CDC25C CDC27 CDC6 CDC7 CDCA3 CDCA8 CDK1 CDK10 CDK19 CDK2 CDK4 CDK5R1 CDK6 CDKN1B CDKN2C CDKN2D CDKN3 CENPC CENPF CENPH CEP55 CFL1 CHD1 CHEK1 CHFR CHUK CKAP2 CKAP2L CKS1B CKS2 COMMD5 COPS5 CREB1 CREBBP CREG1 CREM CRK CRLF3 CSE1L CSNK1A1 CSNK2A2 CSNK2B CTNNB1 CTNND1 CUL1 CUL3 CUL7 CXCL12 CYLD DARS1 DAXX DBF4 DDX3X DGKZ DIABLO DICER1 DLGAP5 DMTF1 DPP4 E2F2 E2F3 E2F5 EBNA1BP2 ECT2 EDN3 EGF EGR1 EHMT1 EIF3E ELAVL1 EP300 EP400 ERBB3 ERCC3 ERCC6L ESRRA ESRRG EWSR1 FANCG FBXO5 FCGR2B FGF1 FGF9 FLT1 FOXA1 FOXM1 FRS2 FUBP1 FYN FZR1 GADD45A GADD45B GATA3 GATA6 GFI1 GHR GJA1 GMNN GNAI2 GNAI3 GNL3 GORASP1 GPC1 GRB2 GSPT1 GTF2I HAUS2 HAUS5 HCFC1 HDAC11 HDAC2 HDAC4 HDAC7 HELLS HIF1A HJURP HLTF HMG20B HMGA1 HMGN1 ID3 IER3 IGFBP2 IGFBP5 IKBKB IKZF1 IKZF3 IL16 INCENP ING1 ING2 INO80 INPP5D INSR IRF2 IRS1 ITGA5 ITGAL ITGB1 JARID2 JUN KAT2A KDM2A KDM2B KIF20A KIF20B KIF22 KIF23 KIF2A KIFC1 KLF9 KNTC1 KRAS LEF1 LIF LIG1 LIG4 MAD1L1 MAD2L1 MAP2K6 MAP2K7 MAPK1 MAPK14 MAPK8 MAPRE2 MBD4 MCM10 MCM7 MDM4 MELK MEN1 MET MIF MIS12 MKI67 MNAT1 MOB1A MORC3 MORF4L1 MPHOSPH8 MRE11 MRPL41 MSH2 MTA2 MTBP MXD1 MXD3 MYB MYBL1 MYC MYH9 NASP NCAPD2 NCAPD3 NCAPG2 NCAPH NCAPH2 NDC80 NEK2 NFKB1 NGF NOTCH1 NPAT NR3C1 NRAS NTRK2 NUBP1 NUDCD3 NUF2 NUMA1 NUSAP1 OSGIN1 PAFAH1B1 PARP1 PBRM1 PCM1 PCNA PDGFRA PDRG1 PIAS1 PIM1 PKD1 PLK1 PLK4 PLPP2 PML PMS2 POC5 POLA1 POLK PPM1A PPP1CC PPP2R2A PPP2R3A PPP2R5A PRC1 PRKCE PRKCH PRPF19 PSAP PSMG2 PTCH1 PTEN PTGES3 PTTG1 PURA PVR RAB35 RAC1 RACGAP1 RAD18 RAD21 RAF1 RAN RAPGEF3 RASSF5 RB1 RBBP4 RBBP7 RBL1 RBL2 RBM38 RELA RGS14 RHOA RINT1 RPA1 RPL11 RPRM RUNX2 SEH1L SGO1 SIN3B SKA1 SKP2 SLA SLBP SMARCA2 SMARCA4 SMARCA5 SMARCC1 SMARCE1 SMC1A SMC2 SMC3 SMC4 SP1 SPAG5 SPC25 SPRY2 SREBF1 SRSF2 ST8SIA1 STAT1 STAT3 STAT5B STIL STX16 TACC3 TBPL1 TCF3 TERF1 TFDP1 TGFB1 TGIF1 TMPO TOP2A TOP2B TOP3A TOPBP1 TPX2 TRIM21 TRRAP TYMS UBA3 WAS XBP1 XRCC6 YY1 ZBTB10 ZC3HC1 ZNF346 ZW10

Column: acel0012-0435-SD13.xls-DATASET4b-Unnamed_1
Caption: same p53-/p66-dependent regulations found in MEFs after H2O2 (∼30% vs. <∼10% in the others; **Fig. S2**)
Genes (99): AKAP8 ANAPC10 ANAPC4 ANAPC5 ANLN ARID1A ATRX AURKA AURKB BAZ1A BAZ1B BLM BUB1 BUB1B BUB3 CCNA2 CCNB1 CCNB2 CCNF CCNG1 CDC16 CDC20 CDC23 CDC25A CDC25B CDC25C CDC27 CDK1 CDK5R1 CENPC CENPE CENPF CENPH CEP55 CHD1 CHFR CKAP2 CKS1B CKS2 CREM CUL3 ECT2 FZR1 GADD45A GORASP1 HAUS2 HAUS5 HJURP INCENP KIF20A KIF20B KIF22 KIF23 KIF2A KIFC1 KNTC1 MAD1L1 MAD2L1 MAPK14 MELK MIS12 MPHOSPH8 NCAPD2 NCAPD3 NCAPG2 NCAPH NCAPH2 NDC80 NEK2 NUF2 NUMA1 NUSAP1 PARP1 PBRM1 PCM1 PDRG1 PLK1 PLK4 RACGAP1 RAD21 RAF1 RAN RBBP4 RBBP7 RHOA RINT1 RPRM SGO1 SMARCA2 SMARCC1 SMC2 SMC4 SPAG5 TACC3 TOP2A TPX2 TRRAP TTK ZW10
